Paper: PMC8847683
Source: Rummagene, which extracts columns of genes from supplementary tables. Genes are given as human symbols even where the study used another organism, and not in the table's order.

Column: Table2.DOCX-1-gene
Caption: Click here for additional data file
Genes (100): LRRC4 CAPG GPX3 HLF CPNE6 FABP5 C2CD4A DUOX2 DNAH5 ENTPD3 APOBEC3C CXCL6 ITPRIPL1 HNF1A DPYS CNN1 GSTM1 IL36R CHAD GSTM2 CCL18 CDO1 CD38 CCDC8 ETNK2 FBXO17 EFS HIF3A CDKL2 GATA3 KRT7 CCDC69 CHST3 LY6G6D COL9A2 CHRM5 ASS1 B3GNT9 HOXD13 DEFB1 HAAO KRT15 GALR1 CYP27A1 CRYAB CPA1 GSTM4 B3GALT6 KRT13 CPA6 HOXA7 AKAP19 FAM110C ANGPTL1 KRT5 GIPC2 LAMB3 ALDH3A1 GDF15 CLDN8 AOX1 LGALS7B ID1 GJA1 CPXM1 ELL3 EID3 GPR87 EVX2 DUOX1 CCNI2 CALML3 GSTP1 HOXD11 GPX2 B3GNT8 CCK AKR1B1 FADS2 GALNT5 JPH2 CD40 FUT2 ACSF2 LTF ITGB8 ACSM1 GSTM5 CTF1 KRT23 KIAA1614 ALDH1A3 F5 POPDC1 ACOX2 HFE HABP2 ACSS3 ANXA2 KCTD14

Column: Table2.DOCX-4-gene_symbol; Table2.DOCX-5-gene_symbol
Caption: Click here for additional data file
Genes (7): HABP2 LY6G6D CCK CD38 LRRC4 EID3 CYP27A1
